Paper: PMC10773812
Source: Rummagene, which extracts columns of genes from supplementary tables. Genes are given as human symbols even where the study used another organism, and not in the table's order.

Column: bgad067_suppl_supplementary_figures_s1-s4_tables_s1-s4.docx-0-Gene
Caption: common CPNE1 gene alterations were amplifications in the colorectal adenocarcinoma and ovarian serous cystadenocarcinoma (**Supplementary Figure 1**)  Click here for additional data file
Genes (8): GAPDH CPNE1 CD86 MRC1 CD163 IL6 IL10 CD68
